Gene lists read by software from the paper's tables and supplementary files (Rummagene). Names were converted to human gene symbols, whatever the organism studied; row order is not kept.

Genes (5): CD80, ENPP3, NDUFA2, NDUFA5, NDUFA6
Column: RA-015-D5RA02226F-s001.pdf-6-B6

Paper: PMC12519116
